Gene lists read by software from the paper's tables and supplementary files (Rummagene). Names were converted to human gene symbols, whatever the organism studied; row order is not kept.

Genes (2006): KLRB1, NAF1, SLC25A25, CD74, GCH1, DEFB1, CLIP2, EVPL, KCNK10, TMEM213, HPGD, RAD51AP1, TYMP, GZMH, AMELY, FOXF1, FYB2, SEMA5B, ADM, RDH12, FYB1, MICB, GIMAP4, KLK6, CTXND1, KNG1, ANKRD13A, WDR72, VCAN, CELF2, EMP3, COL5A1, HPCAL4, ENPP1, PNPLA1, BSND, TMC4, NLRC5, CDH4, ARHGAP42, RAB37, HECW2, CHODL, HMOX1, STK10, KCTD11, NAPSA, KRABD3, EHBP1L1, KLHL6, DIRAS3, TBC1D24, LXN, RIMKLA, LAG3, TNFRSF11A, GPR15LG, KCNJ10, VLDLR, RBM11, SLPI, LHFPL6, IFNG, SACS, RASSF2, BMP2, FCGR3B, TPX2, CNTN3, DOC2A, MEST, CD200, PROM2, ARHGDIB, ZNF611, CENPK, CCL4, HRH1, PNMA8A, MN1, MT1H, COXFA4L2, WWC3, SHMT2, SLC60A1, CASP4, NCF4, IDH1, IGSF11, CEP20, THBS2, RPF2, KLHL14, PSMB10, PRKAR2B, FBP1, BSN, GCM1, PROC, SCN4B, NPDC1, OAS2, NFKBIE, HCLS1, ITGAL, PLEK, DUSP9, MTTP, IFIT3, TRIM5, GC, CD69, IGSF6, EVI2A, SYNM, FGF1, ELOVL2, LRRC19, CTHRC1, BCAT1, APOH, UBASH3A, SOX9, PARP8, TCF19, CPE, PIK3C2G, SIM1, RPL3, SUSD4, C1orf116, NIBAN1, ERVMER34-1, TDRD7, TMSB10, TMEM87B, SLC9A2, KIF14, LST1, XAF1, RAB7B, FGFBP2, APOBEC3C, POGLUT2, GLOD5, COL6A3, PARP12, STPG3, CYS1, SLITRK4, SLC22A13, KLHDC9, ZNF680, P2RY8, DOCK4, APCDD1, NKG7, DIO1, CD163L1, PNP, ZNF267, CD70, LHX1, TRAF3IP2, SLC30A8, FAU, PCDHB6, SLC5A12, MST1, SLAMF7, TIMD4, SMIM24, ZNF429, HSPA6, PELI1, TDRD9, UCHL1, MT1E, PRSS23, ISG15, EBF1, GIPR, GPC3, C5orf46, CHL1, FMN2, HGD, WNK3, LGALS3, GRB10, SPATA18, DCAF12L1, SLC6A1, PLPP1, ICAM2, PRELID2, DDC, CLEC14A, C12orf56, HAO1, ATP6V1C2, SLC15A2, GPR183, RAP1GAP, HNRNPU, RALYL, GZMA, WT1, VWF, COLEC11, CSK, CHSY3, COL23A1, HTRA4, NUSAP1, CHST15, RFC2, CD3G, SLC39A5, PWWP3B, PHYHIP, RPS21, APOC1, LILRA6, GLYCTK, HS6ST2, GLYATL2, SLC15A1, CDH13, GNGT1, ERBB4, TENT4A, SH3GL2, ISG20, C3orf70, CCR6, COL3A1, SERPINB12, VMP1, SLC7A9, CARD6, GDI1, ANKS4B, NRK, PCDHB7, QPCT, STK39, PMEPA1, TAGLN3, ENPP6, LYN, WNK4, FLI1, ACKR1, AOAH, OVOL2, PPP1R18, ERICH4, TMEM61, ATP6V0E2, PLAC8, SH3BGR, TFAP2B, ADA, SHISA9, CRIP1, SCARF1, PLOD2, NPNT, SERPINA10, TMEM72, STEAP4, SEMA6D, IL17RB, ALDH8A1, HAUS6, SCIN, TCERG1, LPGAT1, HMGCS2, PANK1, HIGD1A, SHISA3, PLPPR1, C1QC, FNDC3B, PTH1R, IL10RB, IL7, TLR7, PEPD, IL12RB2, ALB, SPHK2, CORO1C, SLC22A8, CCDC102B, IRX2, CTSS, KNTC1, UNC5B, MTHFD2, BMPR1B, MMRN1, FGR, NOD1, GSTM3, PPM1E, PDGFD, SLC5A2, FBLN2, CLDN8, RSAD2, PLAAT4, CCND3, SOWAHA, RDH13, CCNE2, FBL, CD247, PXDN, ETNPPL, PRODH2, UMOD, TLR2, RBP4, PDLIM1, STING1, AP1M2, CRLF3, SPMIP4, HHEX, PCDHB12, PRF1, GBP5, TLR1, GNA15, NCKAP1L, MAMDC4, LPA, LYZ, CTXN3, S100A2, SMTNL2, MELK, CDCA4, SLC30A2, MAP9, PLEKHA5, FOXI1, PROZ, TSPAN8, PCDHB4, PLPPR5, SPDYE2, MSRA, PPP1R3C, MCHR1, TSPAN4, OGFRL1, FIGNL1, DGKD, UBE2D2, GJB1, ATP8B3, CYP24A1, CD99, PCDHB15, ASGR2, CXCL11, RAB31, S100A8, NPTX2, RPS6KA6, CALHM6, SST, DOCK11, SIGIRR, CASP7, DLGAP2, SALL3, DOCK8, PTPRD, SETMAR, ITPRIP, NOTCH3, ZNF488, HLA-DQB1, MS4A4A, SSPN, PSORS1C1, APCDD1L, SFRP2, THRB, PTPRM, MAP3K20, SLC5A1, SRGAP2, SEMA6A, SLC15A3, CSF2RA, PLCXD3, TMPRSS4, TUBA1B, AQP3, ALOX5AP, CDC42EP5, GBP4, MSC, CHN2, DOCK10, MT1G, PAPPA, IYD, LDHD, CYP8B1, MUC13, FCAMR, SMC4, PRKCH, TAF1D, EMILIN2, SLCO2A1, RPL36, PYHIN1, SLC4A4, CORO2B, TUBA1A, BICD1, ADCY3, HACL1, PRSS8, RPA1, CHP2, FREM1, CXCR4, COL5A3, CEP120, NINL, C5, SERPINC1, SULT1C4, CTSW, SLC52A3, GCDH, SIPA1L2, PHYH, VIM, STMN3, AHCY, TMEM130, FHOD3, APOE, ARL4A, DDX60, ESM1, OLFM4, DENND5A, MT2A, PLIN2, GNLY, VEGFA, RNF145, RNASET2, ENTPD5, GABRA2, DDB2, REEP6, ETNK2, ADAMDEC1, IRX3, CXCL9, CD48, HAPLN1, ALS2CL, HRG, LSP1, PTGDS, ANO5, SPAG4, ABCA1, MAN1C1, FREM2, EFHD1, HAVCR1, ALDH6A1, GRIK3, HOXA2, HADH, SLC43A3, CHDH, HTR5A, CTSE, REG1A, CTSV, TTLL7, CYP4F12, PLEKHA6, AFM, IFNGR2, SLC26A4, PTHLH, ID3, PIGR, NINJ2, ESAM, SLC25A34, BIRC7, SWAP70, VNN2, BTN3A3, PRSS16, TNFAIP8, LPCAT1, CENPE, SPINK1, GUCY1A1, GPD1L, RBM3, CD37, PREX1, RNF212B, SLC16A7, DNAJC28, CLDN14, FMO1, KL, PYCARD, CCL20, SGK2, SLC6A19, FMNL3, CCL5, SQOR, DLGAP5, CRTAM, UGT2B28, LAX1, PLA2R1, EPHA3, FAM89B, CMTM4, MYC, CFAP276, CLIC5, QPRT, CALB1, SLC2A3, MMRN2, ACP3, HLA-C, SUCLG2, SIX4, CD40, ATP6V0A4, BDKRB2, PCDHB14, EPN3, PFKFB4, EVA1C, RGCC, CDH5, MNDA, IFFO1, USP44, GPR82, SLC44A4, SLC4A9, TCF4, MCM5, SFRP1, PRDM16, MAOA, IFI44L, FAM169A, HOXA4, TYRP1, PUS7, MYEOV, SLC19A2, CA9, LRRC41, SERPINA3, DTX3L, ARRDC2, SLC7A13, PTPRK, DPYS, FZD1, SLC16A2, INTS6L, AFMID, SEC61G, CST7, FAM222A, TRIB3, SGO2, KLK1, SPTSSB, EZH2, FRMD7, CYFIP2, CDCA7L, APOC3, ARL5B, CXCL16, CEMIP2, TPSB2, PCK2, CYP4F2, GMPR, DMRT2, HSD17B2, CKMT2, PRSS35, SLC2A12, ANO1, L1CAM, PGK1, SEC24D, LEFTY1, ATP6V1G3, MCTP1, KLHL13, BRINP3, BTN2A2, C1orf210, NUF2, SLC4A11, RORB, SLC13A3, IPO13, AXL, REG1B, ATOH7, CRISP2, CD300A, HEPACAM2, FBXO17, TLR4, GREB1, MAL2, COL4A2, MYOF, ACMSD, LIPA, CD14, CWH43, BTD, NMI, AFAP1, OSMR, PLXDC1, BARD1, CDC7, PPP1R1A, TLR3, RNF213, ARHGAP22, MT1HL1, KISS1R, FERRY3, GPHN, SYPL2, ALDH2, ESRP1, PRR15L, LAMA4, NUP85, CHST11, SLC25A33, TMEM266, SIGLEC10, GAPT, FSTL3, PHLDA1, ACSF2, SLC33A2, CRYL1, SPON1, IRF2, ADORA2B, TMEM207, C16orf89, BCL6, FABP5, FBN1, KCNK3, SLFN5, SORCS1, EPB41L4B, OAS1, TAF5, ADAMTS16, CYYR1, LILRA3, PDK1, GNB4, GRAMD1C, LDHA, HPCAL1, EFNB2, SLC19A3, KCNH6, RELN, AASS, DCN, STRIP2, LYSMD2, CENPU, IL15, TGFBI, CCR5, CPNE6, PLA2G7, SLC12A3, SMLR1, ABHD14B, RIMBP2, UPP2, SLITRK5, SLC13A2, GPR171, TSPAN13, EVI2B, PIP, PCSK6, GJC1, APOD, ZNF26, SLC12A6, PYGL, KIF18A, LRRC2, HLA-G, MRPS6, ENTPD1, BCL11B, FGFBP1, MT3, ANKDD1A, CCBE1, CLEC2B, ANK2, TMEM71, SASH3, ALOX5, PCBD1, RLF, CCDC181, DACH2, VWA8, CFAP20DC, DPT, HEY2, ARHGAP9, TASL, OLFML2A, ITGA7, SLC15A4, NRARP, HAUS2, DOK3, PPP2R2B, CHST9, CAV2, LONRF2, CYP4F3, SLFN13, ZC3HAV1L, ETS1, LY6E, C3, AHNAK2, PFKP, ARMH4, SCNN1G, KCNS3, MPP7, TM7SF2, PAQR5, HLA-DRA, MAFB, EOGT, C1orf162, TRIM55, FHL1, SPARCL1, HIGD1B, SCN3A, PGF, CLEC4A, SAT2, SYNGR3, FRZB, PLEKHG4, LUM, CALCRL, MYL3, LRP4, CLDN19, DTX1, BIK, COL8A1, CALML3, FXYD4, ADGRF1, PEG3, LIX1L, S1PR1, ALPK2, DUSP1, ABCC3, ALPL, CXCL13, RDM1, RAB25, CCR7, FOXJ3, SUGCT, MYO3A, TUBB2B, LGSN, ASS1, MAJIN, PCDHGC3, SACK1B, RUBCNL, RNF149, NAT2, GMFG, PRDX4, TFCP2L1, LILRA1, GINS3, TNFSF15, SLC1A4, PCK1, EDN1, AGMAT, DIAPH2, AKAP19, ALAD, BHLHE41, BCL11A, PLEKHO1, SYNE4, ACSL5, ACSBG2, COL4A4, ABAT, PHACTR3, IL32, BEST4, RCN1, HLA-A, MYOT, LCP2, DDX25, PIK3CG, DPEP1, STXBP1, FCN1, MYH8, MARCKSL1, SERPINA5, PRAG1, SHISA2, EVL, TAP1, LY96, HPD, NUPR1, NMB, CORT, GLYAT, CD300LF, COCH, FTCD, HSPB8, BPHL, AKR1A1, TMEM54, PNPLA3, KCNE1, EBF2, ARSF, RNFT1, PGAM2, MARVELD3, ADPRH, C1QA, BRSK1, SFR1, NRXN3, GALM, GP2, APOL1, IKBIP, RAB4B, CCNA2, SOX11, SEC14L4, ELF5, SERPINE1, HSPA2, RNF180, GK, FILIP1, UCN, SUOX, PRR11, CLMP, OLIG1, CRIP2, HLX, BUB1B, RPA4, TBXAS1, SLC22A12, TLCD5, RPS3, RGN, GSTO2, FCGR2B, VWCE, LZTS3, SAP30, MT-ND6, ADGRL4, ACOT12, HOXA7, CNKSR1, GDPD3, HMX2, MCOLN3, PATL2, CLIC2, IGFALS, POU5F1B, S100A12, FAM81A, GASK1B, NLRC3, SLC7A7, ANGPTL3, APEH, NNAT, PIERCE2, COBLL1, NCAPG, P2RY12, ZMYND12, TM4SF18, DOCK2, AZGP1, DEF6, MRAP2, PTGS1, CNTN1, COL4A3, NDC80, AKR1B10, CDKN2B, VIP, MISP, ADGRG2, VAT1L, APOBEC3B, GSAP, PRAP1, HS3ST3A1, FAM151A, MTCL1, LAD1, TNFSF9, AIFM1, TNFAIP3, PHYHD1, SCG2, GK3, KCTD9, SIM2, NCK1, RHOH, DCK, KIAA1586, SLC22A7, CCL18, THEMIS, UHRF2, LYPD6B, PTPN20, MAN2B1, PCDHB2, RAB11FIP4, NOG, GPAT2, SCN7A, MSR1, P2RX7, RNF2, CCR10, PCDHB11, FUT6, SELENBP1, CYBC1, COL5A2, PLA2G4F, NRTN, ATP6V1B1, GPX3, SH2B3, STRADB, CYP39A1, RCSD1, ANXA4, IL1RAP, MAL, LIF, LY75, LURAP1L, NETO2, MBOAT2, UHRF1, TEX11, NAMPT, RNF125, SLC22A6, SOX17, SRGN, CAMLG, SLC26A7, ANGPTL1, CLEC2D, TGFA, RNF150, AQP2, SYT6, MLKL, NTNG1, CA4, GPC5, TLCD1, STC1, PRRG2, SLC1A3, CYRIA, GCAT, ADTRP, ENPP3, CDH9, F11, UNC5D, GPR65, IFI16, STAP1, NLRP11, GLUL, SPARC, LRRK1, IFNGR1, MS4A7, NR1I3, S100A9, ADORA3, OR51E1, ELMO1, SCD, DTL, CLIC1, THRSP, IGFBP3, NDRG1, KLK7, IDO1, MCTP2, PRND, ODAM, TNFRSF10B, ITM2A, RAPGEF3, IFI44, PBLD, TSPAN33, FHIT, TUBAL3, OXCT1, DNER, LAMP3, SCN2A, CCDC146, VDR, INSIG2, DNMT1, G6PC1, MYO3B, EPB41L5, DMGDH, ARHGEF10, RNASE6, TNFSF13B, SLC16A10, ADGRE2, PLVAP, MTCP1, AFP, FOLR1, ZNF395, TINAG, GAS2L3, PSAT1, F5, CLCNKB, CFAP95, ABCA12, GAS1, CCL11, AGXT, RAB42, HLA-DMA, CORO1A, COL4A6, SCG5, RHOU, NAGS, GDA, DAO, VEGFC, ECRG4, ADH1C, SCNN1A, H1-2, KCNJ15, TOX2, MPZL2, LOX, SLC38A1, ITGA4, ABTB3, ENO1, MT1X, MT1M, FCGR2A, PCDH9, NOX4, CSGALNACT2, TKFC, TNNC1, GJA4, TRIM59, HOXB8, CSF2RB, SERPINB9, IL21R, DCXR, RUNX3, KIF20A, LILRB2, NR3C1, ARHGEF6, RPRM, HES4, OAT, CIART, CYP17A1, APOLD1, LCK, BSPRY, FABP7, FABP1, CETP, LY86, PRUNE2, CASR, TYROBP, TMPRSS2, HK2, PCP4, RAB33A, EHF, FLT1, CGN, TMEM132E, COL21A1, NID2, ECHS1, APAF1, ANGPTL4, ACKR3, SLC2A2, TRIM9, JAG2, HYAL2, KMO, ATAD2, MGARP, VKORC1, PLXNC1, FMNL1, IRF8, RENBP, DPP6, SERTAD2, ANKRD36B, SUSD2, SIGLEC1, EGLN3, PRIMA1, ABCG2, CSTA, SPOCK1, FSCN1, ALX1, PLPP4, ST6GALNAC3, SLC16A14, FAM3B, KCNE3, TRAT1, CLEC5A, PLCL1, WIF1, PCED1B, WDR54, MPEG1, HLA-DMB, CEBPD, PKM, CMPK2, TMCC1, CAV1, STAT1, CHGB, CCL28, FKBP11, LINGO1, SMIM5, AFAP1L1, SLC17A2, CYSLTR1, KCNK17, AP1S2, DSN1, SPAG5, RTP4, ACSM2B, CADM4, HLA-E, PKIB, SNAP25, NELL1, LIPH, CLU, ADA2, LRRC69, FAS, TRPV6, TMEM45A, COL6A2, CYP4A11, ANGPTL2, BCL2A1, CNDP1, ACADM, CDK18, CD86, PNMA2, CCR2, GOT2, PROX1, WIPF1, ZNF273, JAZF1, CFP, SDC1, PCSK5, AIM2, CCDC127, RNASE2, ZMAT4, TNFRSF1B, CYP4F11, HECW1, SAMD9L, CPA3, DPEP2, PIK3R3, SECTM1, GRHL2, RRM2, CBX7, FPR3, ZSWIM6, SPIRE1, BAZ1A, TMEM91, CSF1R, TAGLN2, SLC16A9, SELL, GBP2, NCOR2, RASL11B, FGF9, EOMES, ZNF532, MCUB, CNRIP1, PSMB8, ABCC1, RANBP3L, EYA2, LRIG3, CLCN5, ZNF512, ACOT8, CR2, CDCA2, MYCT1, PCYT2, GPNMB, UGT3A1, ATP6V0D2, TRPV2, CAPSL, EMX1, GDNF, UQCRC1, ARHGAP24, STK33, LINGO2, PF4V1, CASP1, C5orf34, SLC16A1, ACADSB, ELOVL7, P4HB, PFKFB2, DIPK2B, MARCKS, NEK5, ZNF320, DHDH, B2M, LGALS1, CYP2B6, PRIM1, MYH10, TUBB2A, GPR34, THSD7B, CRYAA, FCMR, NGF, PDGFRB, HSPG2, PCDH12, NFE2L3, TREH, ASAP1, APELA, DUSP4, CHRDL1, COL4A5, PAPPA2, FHL5, RHOJ, DSP, ADCY7, BMP7, KLF6, EPHX2, SCNN1B, TPD52L1, FMO5, TRIM71, HHLA2, JCHAIN, EPSTI1, GOT1, RRN3, CENPF, ITGAM, ERAP2, RGS5, MRGPRF, PKLR, CCDC160, AGPAT5, PVRIG, CA10, PNCK, ACOT13, CP, FMO4, ICAM1, SFXN2, TYRO3, ARHGAP26, KCNN3, SLC39A4, ITIH2, RSPH9, IFI6, HLA-DQA1, TST, HAO2, RIT1, CDC50B, CLDN10, SCARB1, CEACAM1, SORD, TBATA, KDR, HEY1, GGTA1, LDLRAD3, DEGS1, ASB9, SCGN, HYAL1, SLC17A4, MALL, RNF152, ANGPT2, GRAMD1B, NPHS1, CDKN1A, GIMAP6, SPIN4, SUCLG1, APOO, RRAD, ANXA3, MAP2, SAMD9, BCKDHB, CYP3A7-CYP3A51P, IGSF5, KLF10, ZNF160, SLC2A4, ANXA5, LRRN2, LAPTM5, TTC36, ANXA2R, GRB14, KCNJ13, ESRRB, GPR27, NDNF, SLC16A5, HLA-F, PTPRO, CNOT8, ECI2, DIRAS2, FRMD6, SLC41A2, GZMK, ATP2C2, BCAS1, CLSTN2, COL9A3, HS3ST2, IL2RG, NAP1L2, GGH, CD3D, ABCG1, CALHM2, MARVELD2, ARPC1B, CD93, FAP, AKR1B1, GGACT, HLA-B, S100A10, HAGH, DYRK2, SLC23A1, CD33, DHRS11, ERP27, NR3C2, E2F8, PBX4, ATG16L2, DUSP10, GPR176, PHKA2, PLG, CLNK, PTPRE, LRRC66, DDIT4L, C8B, EXOSC8, RASD2, PSMB9, RAB27A, CYP27B1, IGSF21, SEL1L3, BDNF, DPYSL2, MAP3K7CL, ETV7, SLA, UBE2L6, EDNRB, TMEM45B, ADH1B, LHFPL2, LEPROTL1, AMPH, ANXA9, PCDHB16, RNF166, ARHGEF3, PLOD3, BID, RASSF10, SAMD3, FDX1, SLC25A10, CUBN, HBQ1, GAS2, LCN12, HILPDA, PDE10A, TAGAP, COL15A1, PXMP2, NHERF4, TOP2A, PRR15, CHAC2, LNPK, VASH1, UBE2C, ACSM3, GIMAP1, RACGAP1, TCF21, RASSF6, RASSF5, SULT1C2, AEBP1, C1S, NUCB2, CDH16, TMEM174, MCAM, PRR16, RAC2, CPNE4, PLEKHA2, ERO1A, ENPP2, IL10, MYBL1, AGXT2, CD8A, BIRC3, FCER1G, IL33, GBP3, NCAPG2, GGT6, EGF, ZNF792, GPM6B, BTN3A2, HK1, ADH6, CAVIN2, ANXA1, MTCH2, PIPOX, INSC, PRLR, MME, GPX8, CPN2, C2orf15, DNAH11, MS4A6A, RNF43, ITK, DNMT3L, DEPDC7, TCEAL2, H2BC12L, PVALB, SMCO3, RHBDF2, IGBP1, GLDC, TMEM44, ABHD17C, MID1, COXFA4, KIF2A, MT-ATP6, MYO1F, HYKK, CBLN4, BHMT, RECQL, ALDOA, TMEM252, ELK3, IGFBP2, APBB1IP, HOGA1, GATA3, PM20D1, MOGAT1, LAIR1, RGS1, MAP4K4, KIF11, GLTPD2, PSG11, TNFRSF1A, BCHE, IRF1, SLC12A8, MIOX, DCLK1, CLEC7A, ZBED8, VSIG4, MUC15, RGS18, CPS1, IL10RA, FLNA, RBP7, BTC, APOL3, SAMSN1, GPR4, TMEM95, GNRH1, DEPP1, NRG3, RESF1, SAMHD1, SLC51B, SERPINH1, GAL3ST1, FOXC1, SPRY4, C1QB, PAK6, EFNA1, CX3CL1, GP6, SULF1, PTPN12, HCK, ACAD8, GBP1, CENPH, SPINK13, CAPN3, PLEKHG1, PAG1, PON3, GIMAP7, CYBB, INHBB, ENOX1, PRC1, POLE2, BGN, CEP55, OSBPL6, RHCG, CREG2, ANKRD2, EXOC3, CYSTM1, CD163, EML6, BMP2K, PLLP, KIF23, CLDN16, ITLN1, BBOX1, HOXA6, OLFML2B, ATP1A1, BST2, CSPG4, HMCN1, MRO, GPT2, KLK11, ALDH4A1, DDIT4, GPR18, NQO2, HSD11B2, CPNE2, ANO4, FOLR3, SCAND3, NLGN1, FBLN5, RARRES2, AKR7A3, CASP12, FN1, ASPHD1, SNAPC1, CLUL1, IL7R, ALDOB, ACAA1, GZMB, RFLNB, MX1, PCDHGA8, KCNE4, SIRPB2, SUCNR1, KBTBD8, MET, SERPINA4, SLC4A1, FAM171A1, COL1A2, NEURL1B, SLC13A1, TIPE2, PLCB4, FCRLB, HSD3B2, GALNT3, APOM, PCLAF, FBXO2, AGR2, GAL3ST4, SERPING1, FBXL16, MEF2C, OTOGL, CYP2J2, RBP2, CAVIN1, RGS10, LCP1, GABRP, ZGPAT, AHR, SKIDA1, SLC6A20, TREM2, IP6K3, SLIT2, VTCN1, PECAM1, EFEMP2, MRLN, C3AR1, EDNRA, ATP7B, CFD, BEX1, NKAIN4, PLA2G12B, PGBD5, PROCR, CXCL10, SLC7A8, MT1F, RBM28, PDZK1IP1, MCM2, OGDHL, TLR8, SLFN12, PCDHGA4, CYB5R2, GNG11, PABPC4L, ALLC, ANLN, TRIM22, ZYG11A, C7, SLC35G2, ACOT6, EPCAM, UPK1B, AQP11, SEMA3F, TCIRG1, TYMS, COL28A1, SLC16A6, PC, TRPM6, SLC34A1, EHD2, PLCD4, NCF2, AOC1, DACH1, RAPGEF4, QRFPR, PPP1R13L, RP2, TUSC1, C16orf54, SLAMF8, ABCB1, PBK, ST8SIA4, VAV1, GUCY1A2, ENO2, SLC5A11, XPNPEP2, CLEC1A, DUSP26, PALD1, AMDHD1, P2RY13, FAM110C, HLA-DPB1, NOS1, TAPBP, IGLL5, TTC13, GJA1, PARP9, DDN, BNIP3, KIF4A, PDE1A, TMEM178A, TRIM63, CD52, SDSL, GABRB2, CRHBP, BTNL9, GUCY1B1, SLC27A3, ITGA1, CEL, MTFP1, TMEM154, CMC4, AOX1, PLK2, GLIPR1, SOST, CCDC85A, ABLIM3, TFAP2A, ECSCR, PPP1R1B, SOX7, FDXR, VCAM1, IRX1, FPR1, RIDA, AIF1L, IL13RA2, MPPED2, MROH7, H2BC12, CYTL1, TLCD3A, BRCA1, CDKN3, RAB38, PTPRC, CFAP96, ACOX2, FJX1, CRYM, CAVIN3, FXYD5, BTN3A1, SLC27A2, PCSK1N, GRAMD4, ARL4C, COL4A1, PLAT, CHSY1, NNMT, TAF1A, ARG2, PSTPIP1, ALDOC, PACRG, JCAD, C1orf226, TMEM52B, SLFN11, SLC23A3, PLA1A, CXCL3, REM2, PPP1R3B, DNASE1, CD2, NMU, EIF5A2, FAM3D, FANCL, COL1A1, HVCN1, CD36, INSYN1, SLC47A2, IFI27, F2R, SMAP2, LYL1, STC2, RB1, TCIM, ZAP70, SLC12A1, SPINK5, RHOBTB3, SBSN, FAT4, CTH, PPFIA4, DARS1, PCDH17, NR5A2, KCNJ2, HPSE2, STIL, CDCA7, TIGIT, GALNT15, CIB4, SLC25A48, PPP1R36, GIMAP2, NPHS2, CEBPB, CD1D, SPRY1, NOL3, FSD2, SOSTDC1, CKAP2L, DNAJC12, TNFAIP6, LHPP, SERPINA6, NBPF20, CTSH, AMFR, TSPAN1, ESRRG, FUT3, CCNB1, TOX3, TM6SF1, ITGB2, GSTA3, RAP2B, CARD16, THEMIS2, VSIG1, MAP1B, CCND1, FAM216A, JAML, LRRK2, KCNJ1, SLC6A3, TUBB6, CCDC110, TIMP1, EYA4, CD27, HLA-DPA1, ITGA5, INPP5D, IER5, POFUT4, ADAP2, GPD1
Column: peerj-07-8096-s001.xls-stage_one-genesymbol
Caption: Raw data of key differentially expressed genes in ccRCC  Click here for additional data file

Paper: PMC6883955 (part 1 of 4)
